Paper: PMC4756769
Source: Rummagene, which extracts columns of genes from supplementary tables. Genes are given as human symbols even where the study used another organism, and not in the table's order.

Column: bic-suppl.1-2016-001.nxml--3_KINASE_IN_FUSION
Caption: as constitutive dimerization or ligand-independent autophosphorylation, depending on the domains involved in the fusion.74 **Table 3**  Examples for kinase fusions with multiple 5′ partners, relevant inhibitors, and reported tumor tissue typesEML4KIAA1549CAPZA2TPM3ETV6CCDC6CD74
Genes (25): RANBP2 EZR ALK CLTC KIF5B NCOA4 NPM1 LMNA PAPSS1 BRAF ROS1 MET RET NTRK3 TRIM24 SND1 SDC4 AKAP9 TRIM33 LYN ERC1 FAM131B TFG GOPC NTRK1

Column: bic-suppl.1-2016-001.nxml--5_PARTNERS
Genes (7): ETV6 CCDC6 KIAA1549 CD74 TPM3 CAPZA2 EML4
